Paper: PMC11040371
Gene lists read by software from the paper's tables and supplementary files (Rummagene). Names were converted to human gene symbols, whatever the organism studied; row order is not kept.

Column: ADVS-11-2308637-s001.pdf-1-Fibronectin
Genes (5): PCNA CD8A BRD4 PECAM1 IL6
